Paper: PMC4983555
Source: Rummagene, which extracts columns of genes from supplementary tables. Genes are given as human symbols even where the study used another organism, and not in the table's order.

Column: fphar-07-00260.nxml--Enzyme_class
Caption: Table **1**  Alcohol dehydrogenase (Adh) Class 1-V and Aldh isozymes in humans and ratsADH1A ADH1B∗1, ADHB∗2, ADH1B∗3, ADH1C∗1, ADH1C∗2ADH4ADH5ADH7ADH6Constitutive, xenobiotic inducible
Genes (7): ADH1B, ADH1C, ADH4, ADH5, ALDH2, ALDH3A1, AVP
